Paper: PMC9160829
Source: Rummagene, which extracts columns of genes from supplementary tables. Genes are given as human symbols even where the study used another organism, and not in the table's order.

Column: fchem-10-869972.nxml--Target
Caption: the binding activity of compounds with proteins. The interaction energy scores are presented in **Table 3**  Molecular docking resultsAKT1MAPK1EGFRCASP3MAPK8
Genes (5): AKT1, CASP3, EGFR, MAPK1, MAPK8
